Gene lists read by software from the paper's tables and supplementary files (Rummagene). Names were converted to human gene symbols, whatever the organism studied; row order is not kept.

Genes (53): NDUFA1, NDUFA11, NDUFB7, NDUFB6, PRKAA2, NDUFB1, NDUFB11, PRKAB2, NDUFB10, NDUFS4, NDUFB8, NDUFS8, NDUFC2, NDUFAF1, NDUFA8, PRKAG2, PRKAB1, NDUFS1, NDUFS6, NDUFV3, NDUFA2, GPD2, NDUFA13, NDUFS5, NDUFB9, GDF15, NDUFS3, NDUFB4, NDUFB5, NDUFS7, NDUFA3, NDUFAF2, NDUFAF4, PRKAA1, NDUFC1, NDUFA9, NDUFAB1, NDUFB2, PRKAG1, NDUFV2, NDUFA10, NDUFS2, NDUFA12, NDUFA5, NDUFB3, GCG, NDUFAF3, COXFA4L2, NDUFV1, PRKAG3, NDUFA7, COXFA4, NDUFA6
Column: 125_2022_5743_MOESM2_ESM.xlsx-ESM_T1_metformin_gene_list-Unnamed_1
Caption: As illustrated in ESM Fig. **1**  (XLSX 544 kb)

Genes (60): NDUFA6, PRKAG1, NDUFS2, NDUFB11, GCG, PRKAA1, NDUFB3, NDUFV1, PRKAG2, NDUFAF2, NDUFA9, NDUFB8, NDUFB2, NDUFB5, NDUFS4, MT-ND2, NDUFA1, NDUFAB1, NDUFB9, MT-ND6, NDUFB7, NDUFS1, COXFA4L2, PRKAG3, NDUFA12, NDUFAF4, PRKAA2, PRKAB1, MT-ND4L, NDUFV3, NDUFB1, COXFA4, NDUFA13, GPD2, NDUFS5, NDUFS3, MT-ND5, MT-ND4, NDUFS6, NDUFS8, NDUFV2, NDUFA3, NDUFAF3, NDUFB6, GDF15, NDUFA11, NDUFA8, NDUFB10, NDUFC1, MT-ND3, NDUFB4, NDUFA5, NDUFA2, NDUFA10, PRKAB2, NDUFA7, NDUFS7, MT-ND1, NDUFC2, NDUFAF1
Column: 125_2022_5743_MOESM2_ESM.xlsx-ESM_T1_metformin_gene_list-Unnamed_2
Caption: As illustrated in ESM Fig. **1**  (XLSX 544 kb)

Genes (43): NDUFB3, NDUFV1, NDUFB7, NDUFB2, NDUFS2, NDUFB5, NDUFS5, NDUFS1, NDUFA6, NDUFA7, NDUFB10, NDUFS7, NDUFA1, NDUFAF1, NDUFA11, NDUFS8, NDUFB1, NDUFAF2, NDUFA8, NDUFB6, NDUFS4, COXFA4L2, NDUFB11, COXFA4, NDUFS3, NDUFA12, NDUFC2, NDUFS6, NDUFA10, NDUFV3, NDUFA5, NDUFAF4, NDUFA3, NDUFA2, NDUFV2, NDUFB4, NDUFB9, NDUFA9, NDUFAF3, NDUFAB1, NDUFA13, NDUFB8, NDUFC1
Column: 125_2022_5743_MOESM2_ESM.xlsx-ESM_T2_MCI-ins-select-Unnamed_1
Caption: As illustrated in ESM Fig. **1**  (XLSX 544 kb)

Genes (7): PRKAG2, PRKAG1, PRKAG3, PRKAA1, PRKAB2, PRKAA2, PRKAB1
Column: 125_2022_5743_MOESM2_ESM.xlsx-ESM_T4_AMPK-ins-select-Unnamed_1
Caption: As illustrated in ESM Fig. **1**  (XLSX 544 kb)

Genes (23): NDUFA2, NDUFA13, PRKAA1, NDUFS2, NDUFS3, NDUFS4, NDUFA8, NDUFB6, NDUFV1, GDF15, NDUFAF1, NDUFAF3, NDUFC1, NDUFA7, NDUFB8, GCG, NDUFV2, PRKAG2, NDUFA5, NDUFC2, NDUFB3, GPD2, NDUFS8
Column: 125_2022_5743_MOESM2_ESM.xlsx-ESM_T7_Metformin_ins-Unnamed_1
Caption: As illustrated in ESM Fig. **1**  (XLSX 544 kb)

Genes (21): NDUFB3, PRKAG2, GDF15, NDUFS4, NDUFAF1, NDUFA2, NDUFA8, NDUFAF3, NDUFC2, NDUFS2, NDUFA13, TBXT, PRKAA1, NDUFB6, GPD2, NDUFV1, NDUFB8, NDUFA7, GCG, NDUFS8, NDUFA5
Column: 125_2022_5743_MOESM2_ESM.xlsx-ESM_T9_Additional-ins-Unnamed_2
Caption: As illustrated in ESM Fig. **1**  (XLSX 544 kb)

Paper: PMC9477943
